Paper: PMC10874891
Gene lists read by software from the paper's tables and supplementary files (Rummagene). Names were converted to human gene symbols, whatever the organism studied; row order is not kept.

Column: 41417_2023_695_MOESM3_ESM.xlsx-DE_q005_LFC0_SARIFA-Gene
Genes (1812): A4GALT, AADAC, ABCA6, ABCA8, ABCA9, ABCC9, ABHD11, ABHD17B, ABHD4, ABLIM3, ABTB3, ACAD8, ACKR1, ACSL1, ACSM5, ACTA2, ACTC1, ACTL8, ACTN1, ACTR1B, ACTR2, ACTR3B, ACTR8, ACVR2B, ACY1, ACY3, ADAM12, ADAM19, ADAM8, ADAMTS1, ADAMTS10, ADAMTS16, ADAMTS18, ADAMTS2, ADAMTS4, ADAMTS5, ADAMTS7, ADAMTSL4, ADAP2, ADAT3, ADCK2, ADCY5, ADCY7, ADCYAP1, ADD2, ADGRB1, ADGRF1, ADGRL2, ADH1A, ADH1B, ADH5, ADIPOQ, ADIPOR1, ADORA1, ADORA3, ADRA2B, ADRB2, ADSS2, AEBP1, AFAP1L1, AGTR1, AHNAK2, AIM2, AIRIM, AKAP12, AKAP3, AKAP6, AKAP7, AKR1C1, AKR1C2, AKT3, ALDH1L2, ALKBH4, ALPL, ALPP, AMIGO2, AMOTL1, AMPH, AMZ1, ANG, ANGPTL1, ANGPTL2, ANGPTL4, ANKRD1, ANKRD30B, ANKRD53, ANKRD6, ANKRD65, ANO7, ANTXR1, ANTXR2, ANXA1, ANXA5, ANXA8, ANXA8L1, AOC3, AP1S2, AP2A1, AP3B2, AP4E1, APCDD1L, APEH, APOA2, APOB, AQP2, AQP5, AREG, ARFIP2, ARHGAP20, ARHGAP23, ARHGAP28, ARHGAP31, ARHGEF1, ARHGEF15, ARHGEF17, ARHGEF25, ARHGEF4, ARID4B, ARIH2, ARL10, ARL13B, ARL4C, ARL4D, ARMC9, ARMH4, ARSI, ARSL, ARVCF, ARX, ASB2, ASGR1, ASL, ASRGL1, ASTN1, ATAD3B, ATF6, ATG10, ATOH1, ATP10A, ATP12A, ATP1A2, ATP2B4, ATP2C2, ATP5PB, ATP6V0A4, ATP6V1B1, ATP6V1C2, ATP7A, ATP8A2, ATP8B3, AVPR1A, AVPR2, AXL, B3GALNT1, B4GALT6, BAALC, BAP1, BARX1, BCAM, BCAT1, BCL6, BCL6B, BEAN1, BEND3, BEND6, BEST3, BGN, BHMT2, BICD1, BLOC1S4, BLZF1, BMERB1, BMPR2, BNC2, BNIP2, BOC, BOP1, BPGM, BPHL, BSDC1, BSPRY, BTBD19, BTBD2, BTBD3, BUD31, C10orf105, C14orf132, C14orf180, C16orf46, C16orf54, C19orf18, C1QTNF6, C1R, C1orf198, C1orf50, C2CD4B, C5AR1, C6, C7, C8orf33, CA14, CABP7, CACNA1H, CACNA2D1, CACNA2D2, CACNA2D4, CADM3, CALB2, CALD1, CALU, CAMK2A, CAMK2B, CAMK2G, CAMSAP2, CAND2, CAPN2, CAPRIN2, CARD8, CASP6, CATSPER1, CAV1, CAV2, CAVIN1, CAVIN2, CAVIN3, CBFA2T3, CCBE1, CCDC12, CCDC125, CCDC50, CCDC51, CCDC69, CCDC71, CCDC8, CCDC80, CCDC81, CCDC88A, CCDC9B, CCL14, CCL20, CCN1, CCN4, CCN5, CCNE1, CD109, CD177, CD22, CD248, CD274, CD300LG, CD36, CD68, CDC25C, CDC42BPA, CDC42SE1, CDC50A, CDC73, CDH2, CDH22, CDH23, CDH5, CDK14, CDK17, CDKN1C, CDKN2B, CDO1, CDON, CDR2L, CDYL2, CEACAM6, CEP170, CEP350, CERCAM, CERS2, CFAP92, CFH, CFL2, CGB5, CGB8, CHCHD10, CHDH, CHEK2, CHN2, CHRNA1, CHST1, CHST11, CHST15, CHST3, CHST5, CHSY3, CIDEA, CIDEC, CILP, CILP2, CKM, CLCA1, CLCN1, CLDN11, CLDN3, CLDN5, CLEC14A, CLEC18A, CLGN, CLIC4, CLIP3, CLIP4, CLMB, CLXN, CMC1, CMTM3, CMTM4, CNN1, CNPY4, CNRIP1, CNTN1, CNTNAP1, COA4, COA7, COL10A1, COL11A1, COL12A1, COL13A1, COL17A1, COL18A1, COL1A1, COL1A2, COL22A1, COL2A1, COL3A1, COL4A1, COL4A2, COL4A3, COL5A1, COL5A2, COL5A3, COL6A1, COL6A2, COL6A3, COL6A6, COL8A1, COL9A2, COLEC12, COLGALT2, COMP, COPA, COPZ2, COQ4, CORO2B, COX18, COX4I1, CPA4, CPEB1, CPEB4, CPSF4, CPT2, CPXM1, CPXM2, CPZ, CRABP2, CRACR2A, CRACR2B, CREG2, CRHBP, CRISPLD2, CRLF1, CRTC2, CRYAB, CRYBG3, CRYGN, CRYM, CSGALNACT2, CSMD3, CSPG4, CSRP1, CST2, CTH, CTHRC1, CTNNA3, CUBN, CX3CL1, CXCR4, CYB561D2, CYBRD1, CYGB, CYP11A1, CYP19A1, CYP1B1, CYP27C1, CYP2E1, CYP2W1, CYP46A1, CYS1, CYSRT1, CYYR1, DACT3, DALRD3, DAND5, DCBLD1, DCBLD2, DCLK1, DCP1A, DCTPP1, DDIT4, DDIT4L, DDR2, DDT, DDTL, DDX28, DEDD, DEFA5, DEGS1, DEMA1, DENND1A, DENND2D, DEPP1, DESI2, DGKI, DGKZ, DHRS4, DHRS4L2, DHRS9, DIPK2B, DIRAS2, DISP1, DKK1, DLG4, DLX6, DMAP1, DMBX1, DNAAF9, DNAH10, DNAJB4, DNAJB5, DNAJC30, DNASE1L1, DNM1, DNPEP, DNTTIP2, DOCK9, DOK3, DOK5, DOK6, DPH2, DPH5, DPYD, DPYSL4, DRC11, DRD1, DSEL, DSG3, DSTYK, DTX2, DTYMK, DYRK4, DZIP1, DZIP1L, EBF2, EBF3, ECE2, ECI1, ECM1, ECM2, EDEM3, EEF1D, EFEMP1, EFEMP2, EFS, EGLN1, EGR2, EGR4, EHBP1, EHD2, EID3, EIF2B4, EIF3CL, EIF4EBP1, EIF5A2, ELAPOR1, ELFN2, ELK3, ELOVL4, ELP6, EMILIN1, EMX2, ENDOG, ENPP2, ENTHD1, ENTPD3, ENTR1, EPHA10, EPHB2, EPHB6, EPS15L1, ERG, ERI3, ERMN, ESAM, ESRRA, ETS1, ETV1, EVA1B, EVL, EXOC6B, EXOC8, EXOSC4, EXOSC7, EXTL1, EYA4, F13A1, F5, FAABTP, FAAH, FABP4, FAHD2A, FAM107A, FAM124B, FAM171A2, FAM20A, FAM20B, FAM219A, FAM221B, FAM229B, FAM234B, FAM3D, FAM43B, FAP, FARS2, FASTK, FAT2, FAT3, FBLN2, FBLN5, FBN1, FBXL7, FBXO28, FBXO39, FCGR2B, FCRLB, FERMT2, FEZ1, FGF1, FGF2, FGF3, FGFBP2, FGFR1, FGGY, FHDC1, FHIP2A, FHIT, FHL1, FHL3, FIGN, FILIP1, FIS1, FITM2, FKBP14, FLG, FLNA, FLNC, FLRT2, FLT1, FLT4, FMO1, FMO2, FN1, FNDC1, FOLR1, FOXC1, FPGS, FRMD5, FRMD6, FSCN1, FST, FSTL1, FSTL3, FUOM, FXYD7, FYN, FZD1, FZD10, FZD4, FZD9, G0S2, GABRA4, GABRP, GADD45B, GADD45G, GAL3ST2, GAL3ST4, GALK1, GALNT14, GALNT15, GALNT8, GAR1, GAS1, GATAD2B, GATB, GCAT, GCDH, GDF5, GDF6, GDI1, GEM, GFPT2, GFRA2, GGA1, GGN, GGT5, GIPC3, GJA1, GJA3, GJB2, GJB6, GJC1, GLI3, GLIS3, GLRA2, GLTPD2, GLYCTK, GMDS, GMPPB, GNA13, GNAI2, GNAO1, GNB4, GNG13, GNG3, GNL3, GNPDA2, GNS, GOLGA6L6, GP2, GPATCH3, GPC6, GPD1L, GPIHBP1, GPR135, GPR137B, GPR146, GPR156, GPR161, GPR17, GPR85, GPRASP1, GPX3, GPX8, GRB2, GREB1L, GRIA3, GRIK5, GRIN1, GRIN2A, GRM4, GRP, GRPEL1, GSDME, GSS, GTF2A1L, GTPBP6, GULP1, GYPC, GZMB, H2AJ, H2BC18, HAAO, HACL1, HACL2, HADH, HAL, HAMP, HAND2, HAPLN3, HAS1, HAS3, HCAR2, HDAC7, HDHD5, HECTD2, HEG1, HEMK1, HEPACAM, HEPHL1, HEPN1, HES5, HES6, HEY1, HEY2, HEYL, HHIPL1, HIC1, HIGD1A, HIRA, HIVEP3, HLX, HMBS, HMCN1, HOMER2, HOPX, HOXA4, HOXC10, HOXC13, HOXC4, HOXC5, HOXC6, HOXC8, HOXC9, HP, HPCAL4, HPN, HS3ST3A1, HS6ST3, HSCB, HSD17B6, HSD3B2, HSPA6, HSPB2, HSPB6, HSPB8, HSPG2, HTR2B, HTR3C, HTR7, HTRA1, HTRA3, HYCC1, HYDIN, IDH2, IDS, IFI44L, IFI6, IFIT1, IFRD2, IGF1, IGF2, IGFALS, IGFBP1, IGFBP5, IGFBP6, IGFBP7, IGFL1, IGFL2, IGLON5, IL10, IL17RB, IL1A, IL1R1, IL1RAP, IL20RB, IL31RA, IMPA2, IMPDH2, INAFM1, INHBA, INPP5F, INPP5J, INS-IGF2, INSIG2, IP6K2, IQCC, IRAK3, IRX6, ISLR, ISM1, ITGA10, ITGA3, ITGA5, ITGA7, ITGAV, ITGB1, ITGB3, ITGB4, ITGB5, ITGB6, ITIH3, ITLN2, ITPKB, ITPRIP, ITSN1, IZUMO4, JAG1, JAGN1, JAM2, JAM3, JAZF1, JCAD, JPH2, JPH4, JSRP1, KANK2, KANK4, KATNB1, KCNA1, KCNA6, KCNAB1, KCNB1, KCND2, KCNE4, KCNIP2, KCNJ11, KCNJ8, KCNK12, KCNK3, KCNMA1, KCNMB1, KCNQ3, KCNQ5, KCNS2, KCNT2, KCTD16, KDM3A, KIAA0040, KIAA0319L, KIF14, KIF17, KIF19, KIF22, KIF25, KIF26B, KIF9, KIFBP, KL, KLC3, KLF2, KLF8, KLHDC8A, KLHL20, KLHL30, KLHL38, KLHL4, KLHL41, KLHL5, KLK1, KLK14, KLK15, KLK3, KLRG2, KNDC1, KRT14, KRT16, KRT17, KRT6A, KRT6B, KRT6C, KRT79, KRT81, KY, KYNU, L1CAM, L1TD1, LAMA3, LAMA4, LAMB3, LAMC1, LAMC2, LAMP5, LARP1B, LARS2, LAT, LATS2, LAYN, LBP, LCN15, LCN2, LDB2, LDB3, LDLRAD2, LDOC1, LEMD1, LEP, LEPR, LETM2, LGALS12, LGALS8, LGR6, LHFPL4, LHFPL6, LIF, LIFR, LIMS3, LIPC, LIPE, LIX1L, LMO2, LMOD1, LMOD3, LMX1A, LMX1B, LOC728392, LOC728743, LONP1, LONRF2, LOX, LOXHD1, LOXL1, LOXL2, LOXL3, LOXL4, LPAR3, LPGAT1, LRAT, LRCH2, LRFN2, LRRC17, LRRC26, LRRC32, LRRC43, LRRC4C, LRRC55, LRRC8A, LRRC8D, LRRFIP2, LRRIQ4, LRRN2, LRRN4, LRRTM1, LRTM3, LSM7, LTBP2, LTF, LURAP1, LVRN, LYNX1, LYPD3, LYST, LZTS1, MAB21L2, MAF, MAFB, MAGED4B, MAGEL2, MAL, MAMDC2, MANBAL, MAOB, MAP10, MAP1A, MAP1B, MAP1LC3C, MAP2, MAP2K1, MAP3K12, MAP3K3, MAP4K4, MAP6, MAP7D1, MAPKAPK5, MARVELD3, MATN3, MAZ, MB, MBLAC1, MC1R, MCAT, MCC, MCCC2, MCM7, MCTP1, MDFI, MDH2, ME3, MECP2, MED18, MEF2A, MEGF11, MEIS1, MEIS2, MEIS3, MELTF, MEOX2, MEX3B, MFAP5, MFGE8, MFNG, MGAT5B, MGP, MICU3, MIF, MILR1, MINDY2, MISP3, MITF, MLEC, MLLT11, MMACHC, MMP11, MMP13, MMP14, MMP16, MMRN2, MPDZ, MPP2, MPRIP, MPST, MRAP, MRAS, MRC2, MRGPRF, MRM3, MRO, MRPL11, MRPL12, MRPL16, MRPL2, MRPL20, MRPL37, MRPL41, MRPS12, MRPS15, MRPS18A, MRPS25, MRPS33, MSN, MSRB3, MT3, MTCH2, MTMR9, MTNR1A, MTR, MUC21, MUCL3, MUTYH, MXRA8, MYB, MYCBP, MYCL, MYH10, MYH11, MYH13, MYL9, MYLK, MYO16, MYO5A, MYOCD, MYOF, MYOM1, MYOZ3, NAALAD2, NACAD, NALCN, NANS, NAP1L3, NASP, NAT14, NAV1, NAV3, NCKIPSD, NDN, NDUFA9, NDUFAF3, NDUFB1, NDUFS5, NDUFV1, NECAB1, NECTIN4, NEFH, NEK7, NEURL1, NEXMIF, NEXN, NFU1, NGF, NGFR, NGLY1, NIBAN1, NID1, NID2, NIN, NIPAL4, NIPSNAP1, NKAPL, NKX2-5, NLE1, NLGN1, NLGN2, NLGN3, NLGN4X, NLRP3, NME3, NME6, NME7, NMRAL1, NNAT, NOG, NOS3, NOTCH3, NOTCH4, NOX4, NOX5, NPL, NPR1, NPR2, NPR3, NPRL2, NPTN, NPTX1, NPY1R, NR1D1, NR3C1, NRAP, NRG1, NRG3, NRK, NRP1, NRP2, NSMCE4A, NTM, NTMT2, NTN1, NTNG1, NTSR1, NUAK1, NUDT10, NUDT11, NUDT16, NUDT16L1, NUDT22, NUDT8, NXN, NXPE2, OAS2, ODAM, ODC1, OLFML2A, OLFML2B, OMA1, OPRL1, OR7D2, ORM1, OSCP1, OSR1, OSTM1, OTC, OXSM, P3H1, P4HA1, P4HA3, P4HTM, PAAF1, PABPC4L, PADI1, PALM2AKAP2, PALMD, PAM16, PANX2, PAPPA, PAPPA2, PARP3, PARS2, PAXX, PCCA, PCDH7, PCDHAC2, PCDHB4, PCDHB5, PCDHB6, PCDHB8, PCDHGA12, PCDHGA4, PCDHGA9, PCDHGB7, PCDHGC3, PCNX2, PCOLCE2, PCSK1, PCSK5, PCYT1B, PDE1B, PDE2A, PDF, PDGFB, PDGFC, PDGFRB, PDGFRL, PDLIM3, PDLIM7, PDZD4, PDZRN4, PEA15, PEAR1, PEG3, PER1, PES1, PEX11G, PFKFB3, PFKFB4, PGR, PHKG1, PHKG2, PHLDA1, PHLDB2, PHPT1, PHYHD1, PHYHIP, PI4K2A, PI4K2B, PIANP, PIAS3, PICALM, PICK1, PIEZO2, PIK3AP1, PIK3CA, PIK3R6, PIP4K2A, PISD, PKD2, PKLR, PKNOX2, PKP1, PLA1A, PLAAT5, PLAC1, PLAT, PLAU, PLCH2, PLCXD3, PLEKHG4B, PLEKHJ1, PLIN1, PLIN4, PLN, PLPP4, PLPPR2, PLPPR4, PLXNB3, PMM1, PMM2, PMP22, PNMA8B, POC1A, POFUT4, POGLUT2, POLR1C, POMC, POMGNT1, POPDC1, POPDC2, POSTN, POU3F1, POU4F1, PPA2, PPAN, PPBP, PPEF1, PPFIA4, PPIE, PPP1R12A, PPP1R12B, PPP1R14A, PPP1R18, PPP1R1A, PPP4R4, PRAC2, PRB2, PRDM6, PRDX5, PRELP, PREX2, PRG4, PRICKLE1, PRICKLE2, PRKAR1A, PRKG2, PRL, PRMT7, PRND, PRNP, PRPF19, PRRG1, PRRX1, PRSS50, PSAPL1, PSD, PSMA5, PSMB10, PSMB2, PSMC3, PSRC1, PTCD1, PTDSS2, PTGER3, PTGES2, PTGIR, PTGIS, PTH1R, PTHLH, PTP4A3, PTPN12, PTPN14, PTPRM, PTX3, PUSL1, PXDN, PYCR3, QARS1, QTRT1, RAB12, RAB15, RAB26, RAB31, RAB34, RAB38, RAB3GAP2, RAB6B, RAB8B, RABEP2, RABEPK, RABGGTB, RAET1G, RAI14, RALB, RANBP3L, RARA, RASA4, RASD1, RASL12, RASSF5, RBBP5, RBFOX3, RBM15B, RBM4, RBMS1, RBMS3, RBP7, RECQL, RECQL4, REEP2, REG1A, REG1B, REP15, REPIN1, RETNLB, RFPL2, RFT1, RGMB, RGS11, RGS12, RGS22, RHBDL3, RHCG, RHOJ, RIC1, RIMKLB, RIMS2, RIN2, RIPOR1, RIT1, RMI2, RNASE7, RNF112, RNF115, RNF123, RNF150, RNF2, RO60, ROBO4, ROCK1, ROPN1L, RORA, RP1L1, RPAIN, RPH3AL, RPL10L, RPL29, RPL36, RPP14, RPS29, RPS3A, RPS6KB2, RPS6KC1, RPS9, RPSA, RPSA2, RPUSD3, RRP9, RSPO3, RSU1, RTL8B, RTL8C, RUNX1, RYR2, RYR3, S100A2, S100A4, S1PR1, S1PR3, SACK1A, SACK1F, SACS, SAMD13, SAMD4A, SAMD8, SAMM50, SARS2, SBSPON, SCAP, SCARA3, SCARF1, SCARF2, SCEL, SCG2, SCG5, SCHIP1, SCN3B, SCN4A, SCN9A, SCO2, SCRG1, SDCCAG8, SDSL, SEC14L1, SEC23A, SELENBP1, SELENOH, SELP, SELPLG, SEMA3D, SEMA5B, SEMA6B, SEMA6C, SEMA7A, SERPINA5, SERPINA6, SERPINB3, SERPINB4, SERPINB7, SERPINE1, SERPINF1, SERPING1, SERPINH1, SERTAD2, SETMAR, SF3A3, SF3B5, SFPQ, SFRP1, SFRP2, SFTPA1, SFTPB, SFXN2, SFXN3, SGCA, SGCG, SGPL1, SH2D1B, SH2D7, SH3BP5, SH3GL2, SH3TC2, SHC1, SHE, SHISA4, SHISAL1, SIGLEC6, SIRT3, SIX4, SLC10A2, SLC14A1, SLC16A11, SLC18A1, SLC20A1, SLC22A11, SLC22A17, SLC23A2, SLC25A10, SLC25A26, SLC25A29, SLC25A33, SLC25A38, SLC25A48, SLC26A4, SLC26A6, SLC26A9, SLC2A1, SLC2A14, SLC2A3, SLC2A8, SLC30A1, SLC33A2, SLC35F3, SLC35G2, SLC37A4, SLC38A3, SLC39A10, SLC39A6, SLC41A1, SLC45A1, SLC45A2, SLC4A11, SLC4A3, SLC6A1, SLC6A14, SLC6A15, SLC6A19, SLC7A8, SLC8A3, SLC9A6, SLIT3, SLITRK4, SLITRK6, SLK, SMARCA1, SMARCB1, SMARCC1, SMARCD3, SMC1B, SMOX, SMPD2, SNAI1, SNAI2, SNCB, SNCG, SNED1, SNORC, SNX27, SNX29, SOCS5, SOHLH2, SOWAHA, SOX11, SOX15, SOX17, SOX5, SOX7, SPA17, SPAAR, SPARC, SPARCL1, SPART, SPATA46, SPCS1, SPEG, SPESP1, SPINK4, SPIRE1, SPOCD1, SPOCK1, SPON2, SPOUT1, SPRR1B, SPRR2A, SPRR2D, SPRR3, SPRTN, SPTBN5, SPTSSB, SRGAP2, SRPX, SRSF8, SS18L2, SSC5D, SSTR2, ST3GAL1, ST3GAL6, ST6GALNAC1, ST8SIA1, STAC, STAC2, STARD10, STARD5, STC1, STEAP4, STIM1, STK16, STK32B, STK40, STOML3, STON1, STRADA, STUM, STX6, STXBP5L, STYXL1, SUGCT, SUSD2, SUSD4, SUSD5, SV2B, SVEP1, SVIL, SYCE1, SYDE1, SYNGR4, SYNJ1, SYNM, SYNPO, SYNPO2, SYNPO2L, SYPL2, SYT11, SYT15, SYT2, SYT8, TACSTD2, TAF9, TAFA2, TAFA5, TAGLN, TANC1, TAPBPL, TBX1, TBX19, TCEAL5, TCEAL7, TCF7L1, TDO2, TDRD10, TDRD9, TEAD1, TELO2, TENM2, TENM4, TENT5B, TESMIN, TEX264, TFPI, TG, TGFA, TGFB1, TGFB1I1, TGFB3, THAP12, THBS2, THBS3, THOP1, THRSP, THSD7B, THUMPD3, THYN1, TIE1, TIGD5, TIMM10, TIMM13, TIMM8B, TIMP2, TIMP3, TKFC, TKTL1, TLE2, TLL1, TLN1, TLR5, TLX2, TM4SF4, TMA7, TMCC1, TMEFF1, TMEM100, TMEM106C, TMEM115, TMEM116, TMEM121, TMEM130, TMEM132E, TMEM141, TMEM169, TMEM186, TMEM200B, TMEM204, TMEM234, TMEM255A, TMEM31, TMEM45A, TMEM47, TMEM52B, TMEM59L, TMEM89, TMUB1, TMX4, TNC, TNFAIP2, TNFAIP6, TNFRSF11B, TNFSF12, TNNI2, TNNI3K, TNNT2, TNS1, TNS2, TNXB, TOB1, TOE1, TOMM22, TOR1AIP1, TOR1AIP2, TP53BP2, TPR, TPRG1, TPSB2, TPSD1, TPSG1, TRAIP, TRAPPC2L, TRAPPC3, TRARG1, TREML2, TREX2, TRIB1, TRIM6, TRIM61, TRIM67, TRIM9, TRIT1, TRMT2A, TRO, TRPC1, TRPT1, TRUB2, TSC22D3, TSHZ2, TSHZ3, TSPYL5, TTC39A, TTC4, TTR, TTYH1, TTYH2, TUB, TUBA1A, TUBB6, TUFM, TUSC2, UBE2E2, UBE2Q1, UBR1, UBTD1, UBXN11, UFSP1, UHMK1, UNC13D, UNC45B, UNC5C, UNG, UQCC5, UQCR10, UQCRC1, UQCRQ, URM1, USH1G, USHBP1, USP32, VAMP4, VASN, VAT1, VCAN, VCL, VEGFC, VENTX, VGLL3, VIM, VSTM4, VXN, WDFY2, WDR26, WDR44, WDR6, WDR74, WDR77, WDR86, WEE1, WFDC2, WNK1, WNT10A, WNT7A, WNT7B, WWTR1, XBP1, XIRP1, XKR5, XPR1, XYLB, YOD1, YPEL4, YRDC, ZBED2, ZBTB20, ZBTB37, ZBTB46, ZDBF2, ZDHHC12, ZDHHC15, ZEB1, ZEB2, ZFHX4, ZFPM2, ZIK1, ZMYND12, ZNF154, ZNF202, ZNF208, ZNF25, ZNF281, ZNF282, ZNF35, ZNF365, ZNF385A, ZNF385D, ZNF460, ZNF467, ZNF469, ZNF48, ZNF532, ZNF593, ZNF620, ZNF626, ZNF667, ZNF676, ZNF677, ZNF697, ZNF777, ZNRD2, ZPLD1

Column: 41417_2023_695_MOESM3_ESM.xlsx-DE_q001_LFC0_SARIFA-Gene
Genes (701): ABCA9, ABCC9, ABHD11, ABLIM3, ACSL1, ACSM5, ACTA2, ACTC1, ACTN1, ACTR3B, ADAM12, ADAM19, ADAM8, ADAMTS16, ADAMTS18, ADCY7, ADD2, ADH1A, ADH1B, ADIPOQ, ADORA1, ADRB2, AEBP1, AHNAK2, AIRIM, AKAP12, AKR1C1, AKR1C2, ALDH1L2, ALPL, ALPP, AMIGO2, AMOTL1, AMZ1, ANGPTL4, ANKRD65, ANO7, ANXA8, ANXA8L1, AOC3, AP1S2, APCDD1L, APEH, APOA2, APOB, AQP5, ARHGEF1, ARL4C, ARL4D, ARSI, ASRGL1, ATF6, ATOH1, ATP2B4, ATP6V0A4, ATP6V1B1, ATP7A, AVPR2, AXL, BARX1, BCAT1, BEAN1, BEND3, BEND6, BGN, BHMT2, BLZF1, BMERB1, BNC2, C10orf105, C14orf180, C2CD4B, C6, C7, CABP7, CACNA2D2, CADM3, CALB2, CALD1, CAMK2B, CAMSAP2, CAND2, CAPN2, CATSPER1, CAV1, CAV2, CAVIN1, CAVIN2, CBFA2T3, CCBE1, CCDC125, CCDC69, CCDC71, CCDC8, CCDC80, CCDC9B, CCL14, CCL20, CD109, CD177, CD274, CD300LG, CD36, CDC42SE1, CDC73, CDH2, CDO1, CEP170, CERCAM, CERS2, CFH, CFL2, CHDH, CHN2, CHST1, CHST11, CHST15, CIDEC, CILP, CKM, CLCA1, CLCN1, CLDN11, CLDN5, CLIP4, CMC1, CNRIP1, CNTN1, CNTNAP1, COL13A1, COL1A1, COL1A2, COL22A1, COL2A1, COL3A1, COL5A1, COL5A2, COL6A3, COL6A6, COL9A2, COLEC12, COMP, COQ4, CORO2B, CPA4, CPSF4, CPT2, CPXM2, CRABP2, CREG2, CRLF1, CRYAB, CSGALNACT2, CSPG4, CSRP1, CST2, CXCR4, CYP19A1, CYP1B1, CYP27C1, CYP2E1, CYS1, DACT3, DCBLD2, DCTPP1, DDX28, DEFA5, DEGS1, DENND2D, DEPP1, DHRS4, DHRS4L2, DHRS9, DIPK2B, DIRAS2, DNAJB5, DNAJC30, DNPEP, DOCK9, DRC11, DSTYK, EBF2, EBF3, ECM1, ECM2, EFS, EHBP1, EHD2, ELAPOR1, ELK3, ELP6, ENPP2, ENTHD1, EPHA10, EPHB2, EPHB6, ERMN, EXOC8, EXTL1, EYA4, F5, FAAH, FABP4, FAM124B, FAM171A2, FAM20B, FAM229B, FAM234B, FAM3D, FAM43B, FARS2, FBXL7, FBXO28, FERMT2, FGF2, FGFBP2, FGGY, FHDC1, FHL1, FIGN, FILIP1, FLNA, FLNC, FMO1, FMO2, FNDC1, FRMD5, FRMD6, FZD9, GABRA4, GADD45B, GADD45G, GALNT14, GALNT15, GALNT8, GAS1, GATAD2B, GCAT, GDF5, GDF6, GGT5, GJA1, GJA3, GJB2, GLI3, GLRA2, GLYCTK, GMDS, GMPPB, GNA13, GNAI2, GNAO1, GNL3, GNS, GPIHBP1, GPR137B, GPR146, GPX3, GREB1L, GRIA3, GRIN2A, GRM4, GULP1, H2BC18, HAL, HAS3, HEMK1, HEY1, HEY2, HEYL, HHIPL1, HIVEP3, HOMER2, HOXC4, HOXC5, HOXC9, HP, HPN, HSD3B2, HSPA6, HSPB8, HTR2B, HTR7, HTRA1, IDS, IFI6, IFRD2, IGF1, IGF2, IGFALS, IGFBP1, IGFBP6, IGFL1, IGLON5, IL10, IL1R1, IL1RAP, IL20RB, IL31RA, IMPDH2, INHBA, INS-IGF2, IP6K2, IQCC, ITGA10, ITGA3, ITGA5, ITGAV, ITGB1, ITGB3, ITIH3, ITPKB, ITPRIP, JAGN1, JAZF1, JCAD, JPH2, JSRP1, KANK2, KCNA1, KCNA6, KCNAB1, KCNB1, KCNE4, KCNIP2, KCNJ11, KCNK3, KCNMB1, KCNS2, KCNT2, KCTD16, KIAA0040, KIF19, KIF25, KLC3, KLHDC8A, KLHL20, KLHL4, KLHL5, KLK1, KLK14, KLK15, KLK3, KLRG2, KRT14, KRT16, KRT17, KRT6A, KRT6B, KRT6C, KRT81, KYNU, L1CAM, L1TD1, LAMB3, LAMC2, LAMP5, LARS2, LAT, LATS2, LCN15, LDOC1, LEP, LETM2, LGALS12, LHFPL6, LIMS3, LIPE, LIX1L, LMO2, LMOD1, LMOD3, LMX1B, LOC728392, LONRF2, LOX, LOXL1, LOXL2, LOXL4, LPGAT1, LRAT, LRFN2, LRRC26, LRRC32, LRRC43, LRRC55, LRRC8A, LRRN2, LRRN4, LRRTM1, LVRN, LYPD3, LYST, MAF, MAFB, MAMDC2, MAOB, MAP1B, MAP2, MAP4K4, MAP6, MAPKAPK5, MATN3, MC1R, MCAT, MCC, MCM7, ME3, MELTF, MEX3B, MFAP5, MFGE8, MGAT5B, MGP, MICU3, MILR1, MLLT11, MMACHC, MMP13, MMP14, MRAS, MRPL37, MSN, MSRB3, MTR, MUC21, MUTYH, MXRA8, MYCBP, MYCL, MYLK, MYOCD, MYOM1, MYOZ3, NACAD, NAV1, NDUFAF3, NECAB1, NEK7, NEURL1, NEXMIF, NGF, NGFR, NGLY1, NIBAN1, NKAPL, NME6, NOTCH3, NOX4, NPR1, NPR3, NPRL2, NPTX1, NR1D1, NRG3, NRP1, NRP2, NSMCE4A, NTN1, NTSR1, NUDT11, NUDT8, NXN, ODC1, OLFML2B, OPRL1, ORM1, OSCP1, OXSM, P4HA3, P4HTM, PABPC4L, PADI1, PALM2AKAP2, PALMD, PARP3, PARS2, PCCA, PCDHB4, PCDHB5, PCDHB8, PCDHGA12, PCYT1B, PDE1B, PDE2A, PDGFC, PDLIM7, PDZD4, PEG3, PHLDB2, PHYHD1, PHYHIP, PIANP, PIAS3, PICK1, PIEZO2, PIK3AP1, PIP4K2A, PKNOX2, PKP1, PLAAT5, PLAT, PLAU, PLCH2, PLCXD3, PLEKHJ1, PLIN1, PLIN4, PLXNB3, PMM2, PNMA8B, POC1A, POMC, POPDC1, POPDC2, POSTN, PPBP, PPP1R12B, PPP1R18, PRAC2, PRB2, PRELP, PRG4, PRICKLE1, PRND, PRNP, PRRX1, PSD, PSMB10, PTCD1, PTGIR, PTGIS, PTH1R, PTPN14, PTPRM, PTX3, PXDN, PYCR3, QARS1, RAB26, RAB38, RAB3GAP2, RAB6B, RAET1G, RAI14, RANBP3L, RASD1, RBM15B, RECQL, REP15, REPIN1, RETNLB, RFT1, RGMB, RHBDL3, RNF112, RNF115, ROBO4, RPL10L, RPS6KC1, RPSA, RPSA2, RSPO3, RSU1, RTL8B, S100A2, S100A4, S1PR3, SACK1A, SACS, SAMD13, SCARF1, SCARF2, SCEL, SCG2, SEC23A, SELENBP1, SEMA3D, SEMA6B, SEMA7A, SERPINA5, SERPINA6, SERPINE1, SFTPA1, SFTPB, SFXN3, SGCG, SHC1, SHISAL1, SLC22A11, SLC25A26, SLC25A38, SLC25A48, SLC26A4, SLC26A9, SLC2A1, SLC2A3, SLC33A2, SLC35F3, SLC37A4, SLC38A3, SLC39A10, SLC39A6, SLC41A1, SLC4A3, SLC6A1, SLC6A14, SLC9A6, SLITRK4, SLITRK6, SMARCA1, SNAI2, SNCG, SOCS5, SOHLH2, SOX11, SPARC, SPART, SPESP1, SPINK4, SPIRE1, SPOCD1, SPRR1B, SPRR2A, SPRR3, SRPX, SSC5D, ST6GALNAC1, STAC2, STARD10, STIM1, STON1, STUM, STX6, STXBP5L, SUSD4, SVIL, SYCE1, SYNM, SYNPO2, SYNPO2L, TENT5B, TFPI, TG, TGFA, TGFB1, TGFB3, THAP12, THRSP, TIMP2, TLL1, TLN1, TMEFF1, TMEM132E, TMEM45A, TMEM59L, TNFRSF11B, TNNI3K, TNNT2, TNS1, TOE1, TOR1AIP1, TPSG1, TRARG1, TREML2, TRIM67, TRO, TRPT1, TSC22D3, UBTD1, UQCRC1, USH1G, VAT1, VCAN, VCL, VEGFC, VENTX, WDR26, WDR44, WDR86, WFDC2, WNT10A, WWTR1, XBP1, XIRP1, XPR1, YPEL4, ZBED2, ZBTB20, ZFHX4, ZFPM2, ZMYND12, ZNF25, ZNF365, ZNF385A, ZNF385D, ZNF460, ZNF469, ZNF532, ZNF620, ZNF667

Column: 41417_2023_695_MOESM3_ESM.xlsx-DE_Sexadj_q005_LFC0_SARIFA-Gene
Genes (768): A2ML1, ABCC9, ABHD11, ABLIM3, ACSL1, ACSM5, ACTC1, ACTN1, ACTR3B, ACVR2B, ADAM19, ADAM8, ADAMTS16, ADAMTS18, ADCY7, ADD2, ADGRF1, ADH1A, ADH1B, ADIPOQ, ADIPOR1, ADORA1, ADRA2B, ADRB2, ADSS2, AHNAK2, AIM2, AIRIM, AKAP12, AKAP7, AKR1C1, AKR1C2, ALDH1L2, ALPL, AMER3, ANGPTL4, ANKRD65, ANO7, ANXA8, ANXA8L1, AOC3, AP1S2, AP2A1, APCDD1L, APEH, APOA2, APOB, AQP2, AQP5, AQP8, AREG, ARHGEF1, ARL4C, ARL4D, ARX, ASGR1, ASRGL1, ATF6, ATOH1, ATP12A, ATP2B4, ATP2C2, ATP6V0A4, ATP6V1B1, ATP7A, ATP8B3, ATRNL1, AVPR2, BAAT, BAP1, BCAT1, BEAN1, BEND3, BEST3, BGN, BHMT2, BLOC1S4, BLZF1, BPHL, C10orf105, C14orf180, C2CD4B, C6, C7, CA1, CA14, CABP7, CACNA1B, CALB2, CAMK2B, CAMK2G, CAMSAP2, CAND2, CAPN2, CAPRIN2, CATSPER1, CAV2, CAVIN2, CCDC125, CCDC141, CCDC69, CCDC71, CCDC8, CCDC9B, CCL14, CCL20, CD109, CD177, CD274, CD36, CDC42BPA, CDC42SE1, CDC73, CDH2, CDO1, CEP170, CERS2, CFH, CFL2, CHDH, CHN2, CHST1, CHST15, CIDEA, CIDEC, CILP, CKM, CLCA1, CLCN1, CLDN11, CLDN5, CLIP4, CMC1, CNTN1, CNTNAP1, COA4, COL11A2, COL13A1, COL1A1, COL2A1, COL5A1, COL6A6, COL9A2, COLGALT2, COMP, COQ4, CORO2B, CPA4, CPSF4, CPT2, CPXM2, CRABP2, CRACR2A, CREG2, CRYAB, CRYM, CSGALNACT2, CSPG4, CSRP1, CTH, CTNNA3, CXCR4, CYP19A1, CYP1B1, CYP2E1, CYP2W1, DACT3, DCBLD2, DCTPP1, DDX28, DDX3Y, DEDD, DEFA5, DEGS1, DENND2D, DEPP1, DHRS4, DHRS4L2, DIPK2B, DNAJB5, DNAJC30, DNPEP, DNTTIP2, DOCK9, DOK3, DPH5, DRC11, DSG3, DSTYK, EBF3, ECM1, ECM2, EGLN1, EHBP1, EHD2, EIF3CL, EIF5A2, ELAPOR1, ELK3, ELP6, ENPP2, ENTHD1, EPHA10, EPHB2, EPHB6, ESAM, EXOC8, EXTL1, F5, FAABTP, FAAH, FABP4, FAM124B, FAM135B, FAM171A2, FAM20B, FAM219A, FAM229B, FAM3D, FAM43B, FARS2, FBXO28, FCRLB, FGF2, FGF3, FGFBP2, FGGY, FHDC1, FHL1, FIGN, FLNA, FLNC, FMO2, FRMD5, FRMD6, FST, FSTL5, FXYD7, FZD10, FZD9, GABRP, GADD45B, GADD45G, GALK1, GALNT14, GALNT8, GALNT9, GAS1, GAST, GATAD2B, GCAT, GDF5, GDF6, GGT5, GJA1, GJB2, GLI3, GLRA2, GLYCTK, GMDS, GMPPB, GNA13, GNAI2, GNG13, GNL3, GNPDA2, GNS, GP2, GPC3, GPIHBP1, GPR137B, GPR146, GPX3, GRIN2A, GULP1, GZMB, H2BC18, HAAO, HACL2, HAL, HAMP, HAPLN3, HAS1, HAS3, HEMK1, HEPHL1, HEY1, HEY2, HIVEP3, HOMER2, HOXC10, HOXC13, HOXC4, HOXC5, HOXC6, HOXC9, HP, HPCAL4, HPN, HS6ST3, HSD17B6, HSD3B2, HSPA6, HSPB7, HTR7, HYDIN, IDS, IFI44, IFI44L, IFI6, IFIT1, IFRD2, IGF1, IGF2, IGFALS, IGFBP6, IGFL1, IGFN1, IGLON5, IL10, IL1RAP, IL20RB, IMPDH2, INAFM1, INS-IGF2, IP6K2, IQCC, IRAK3, ITGA10, ITGA3, ITGA5, ITGB1, ITIH3, ITLN2, ITPKB, ITPRIP, JAGN1, JAZF1, JPH2, JSRP1, KANK2, KCNA1, KCNA6, KCNAB1, KCNE4, KCNH6, KCNIP2, KCNJ11, KCNK3, KCNQ5, KCNS2, KCNT2, KCTD16, KCTD4, KDM5D, KIAA0040, KIAA0319L, KIF14, KIF19, KIF25, KL, KLC3, KLHDC8A, KLHL20, KLK1, KLK15, KLK3, KLK6, KLRG2, KRT14, KRT16, KRT17, KRT4, KRT6A, KRT6B, KRT6C, KRT79, KRT81, KY, KYNU, L1CAM, L1TD1, LAMC2, LAMP5, LARS2, LAT, LATS2, LBP, LCN15, LDLRAD2, LDOC1, LEP, LETM2, LGALS12, LHFPL4, LIPE, LIX1L, LMO2, LMOD3, LMX1B, LOC728392, LOC728743, LOX, LOXL1, LPAR3, LPGAT1, LRAT, LRFN2, LRRC26, LRRC43, LRRC8A, LRRIQ4, LRRN2, LRRN4, LRRTM1, LRTM3, LVRN, LY6K, LYPD3, LYST, LYVE1, MADCAM1, MAOB, MAP1B, MAP2, MAPKAPK5, MASP1, MB, MC1R, MCAT, MCM7, ME3, MELTF, MEX3B, MFAP5, MFGE8, MGAT5B, MGP, MICU3, MILR1, MISP3, MLLT11, MMACHC, MMP14, MRAP, MRAS, MRPL11, MSN, MT3, MTNR1A, MTR, MUC21, MUTYH, MYCBP, MYCL, MYH13, MYOM1, MYOZ3, NAV1, NDUFAF3, NECAB1, NEK7, NEURL1, NEXMIF, NGF, NGFR, NGLY1, NIBAN1, NKAPL, NME6, NNAT, NOX4, NPL, NPR1, NPR3, NPRL2, NPY1R, NR1D1, NRAP, NRG3, NRP1, NSMCE4A, NTN1, NTNG1, NTSR1, NUDT11, NUDT22, NXPE2, OAS2, ODAM, ODC1, OPRL1, OR51E2, OR7D2, ORM1, OSCP1, OTC, OXSM, P4HTM, PABPC4L, PADI1, PALM2AKAP2, PALMD, PANX2, PARP3, PARS2, PAX7, PCCA, PCDHB4, PCDHB5, PCDHGA12, PCDHGA7, PCDHGC3, PCOLCE2, PCYT1B, PDE1B, PDE2A, PDLIM7, PDZD4, PEA15, PEAR1, PEX11G, PFKFB3, PFKFB4, PHKG1, PHYHIP, PIANP, PIAS3, PIK3AP1, PIP4K2A, PISD, PKNOX2, PLAAT5, PLAU, PLCH2, PLIN1, PLIN4, PLXNB3, PMM2, POC1A, POMC, POPDC2, PPBP, PPFIA4, PPP1R12A, PPP1R12B, PPP1R18, PPP1R1A, PRAC2, PRB2, PRELP, PRG4, PRL, PRND, PRNP, PRRG1, PRSS23, PSD, PSMB10, PTCD1, PTGIR, PTGIS, PTH1R, PTHLH, PTPN14, PTPRM, PTX3, PXDN, PYCR3, QARS1, RAB26, RAB38, RAB3GAP2, RAB6B, RABGGTB, RAET1G, RANBP3L, RASA4, RASD1, RBBP5, RBFOX3, RBM15B, RBP7, RBPMS2, RD3, RECQL, REP15, REPIN1, RETNLB, RFPL2, RFT1, RGMB, RHBDL3, RIT1, RNF112, RNF115, RPL10L, RPP14, RPS6KC1, RPSA, RPSA2, RPTN, RSPO3, RSU1, RTL8B, S100A2, S100A4, S1PR1, S1PR3, SACS, SAMD13, SBSPON, SCARF1, SCEL, SDSL, SEC23A, SELENBP1, SEMA3D, SEMA6B, SEMA6C, SEMA7A, SERPINA6, SERPINB3, SETMAR, SFTPA1, SFTPB, SFXN3, SGCG, SHC1, SLC10A2, SLC16A11, SLC18A1, SLC22A11, SLC25A26, SLC25A38, SLC25A48, SLC26A4, SLC26A9, SLC2A1, SLC2A3, SLC33A2, SLC35F3, SLC37A4, SLC39A10, SLC39A6, SLC41A1, SLC4A3, SLC6A1, SLC6A14, SLC6A15, SLC6A19, SLC7A10, SLC9A6, SLITRK4, SLITRK6, SLK, SMC1B, SNAI2, SNCG, SNORC, SOHLH2, SOX15, SPAAR, SPART, SPESP1, SPIRE1, SPOCD1, SPRR1B, SPRR2A, SPRR2D, SPRR3, SRPX, SRSF8, SSTR2, ST6GALNAC1, STAC2, STARD10, STIM1, STUM, STX6, STXBP5L, STYXL1, SUSD4, SVIL, SYCE1, SYNGR4, SYNPO2, SYNPO2L, SYT15, SYT2, TACR2, TAPBPL, TCEAL2, TENM2, TEX264, TG, TGFA, TGFB1, TGFB3, THAP12, THRSP, THYN1, TLL1, TLN1, TLR5, TLX2, TM4SF4, TMEM132C, TMEM132E, TMEM213, TMEM31, TMX4, TNFRSF11B, TNNI2, TNNI3K, TNNT2, TNS1, TNS2, TOE1, TOR1AIP1, TP53BP2, TPRG1, TPSG1, TRARG1, TREML2, TRIB1, TRIM67, TRO, TRPT1, TSC22D3, UBE2Q1, UBTD1, UFSP1, UQCRC1, USH1G, VAMP4, VAT1, VCL, VEGFC, VENTX, VTN, WARS1, WDR26, WDR44, WDR77, WEE1, WFDC2, WNT10A, WNT7A, WWTR1, XBP1, XG, XIRP1, XPR1, ZBED2, ZBTB20, ZFHX4, ZFPM2, ZMYND12, ZNF25, ZNF365, ZNF385A, ZNF385D, ZNF460, ZNF532, ZNF620, ZNF697, ZPLD1

Column: 41417_2023_695_MOESM3_ESM.xlsx-DE_Random1_q005_LFC0-Gene
Genes (22): AFF3, ASB4, ELFN2, ERICH4, HS3ST4, ITIH4, MT3, MYH15, NCCRP1, ORM1, PLA2G2F, PRUNE1, SACK1C, SLC26A4, SLC7A9, SP8, STAB2, SULT4A1, TM4SF4, TM6SF2, TTBK1, WFIKKN1

Column: 41417_2023_695_MOESM3_ESM.xlsx-DE_Random2_q005_LFC0-Gene
Genes (31): ALDH1A2, APOL1, CACNA2D4, CAMK2B, CCM2, CDH15, CELF3, CLVS1, CSAG3, CST7, DIO1, EYA1, GNG13, HSD17B1, IDO1, IGF2, MAGEA12, MED16, NAGLU, OR7D2, OSBPL6, PCDHA11, PCDHB6, PEG10, PPBP, RGN, SMPDL3A, SOX1, TKTL1, UBC, ZNF578

Column: 41417_2023_695_MOESM3_ESM.xlsx-DE_Random3_q005_LFC0-Gene
Genes (34): ACSM1, ACSM3, ANPEP, B4GALNT2, BEGAIN, CELF4, CHRFAM7A, CHRNA7, CLCA1, CLDN18, CPS1, CYP1A1, EIF5A2, EYA1, FABP4, GBA3, HORMAD1, HPN, HSD3B2, ITLN1, ITLN2, KIF19, LIPC, NKX2-1, NMUR2, NRTN, SEMG1, SFTPB, SLC26A9, SLC5A8, SLCO4C1, SPESP1, STAG3, ZNF100
